Paper: PMC7985065
Source: Rummagene, which extracts columns of genes from supplementary tables. Genes are given as human symbols even where the study used another organism, and not in the table's order.

Column: fcell-09-648765.nxml--Protein
Caption: TGIF as well as PTMs detected in IRO and MKX can be found in **Table 1**  Summary of post-translational modifications of TALE-HD proteinsPBX1PBX2PBX3PBX4MEIS1MEIS2MEIS3PREP1PREP2TGIF1TGIF2IRX1IRX2IRX3IRX4IRX5IRX6MKX
Genes (18): IRX1, IRX2, IRX3, IRX4, IRX5, IRX6, MEIS1, MEIS2, MEIS3, MKX, PBX1, PBX2, PBX3, PBX4, PKNOX1, PKNOX2, TGIF1, TGIF2
